Paper: PMC6649758
Gene lists read by software from the paper's tables and supplementary files (Rummagene). Names were converted to human gene symbols, whatever the organism studied; row order is not kept.

Column: pky005.nxml--Symbol
Caption: 30 differentially expressed genes ranked by an absolute fold-change (FC) were upregulated at surgery (**Table 1**)  Top ranked genes in control and AI-treated samples. Top 30 regulated genes in control tumors and in AI-treated tumorsFOS*DUSP1*RGS1*TFF1FOSB*TOP2AUBE2CHBB*HBA2*EGR1*CYR61*CDC20NUSAP1HBA1*SUSD3FGFR3NEK2ZFP36*UHRF1PRC1ASPMAGR2PDZK1PTTG1ADCY1CDCA5CCNB2KIAA0101STC2SNORD3D*
Genes (24): APOLD1, ATF3, BTG2, CCL3L3, CCN1, CD69, CEBPD, DUSP1, EGR1, FOS, FOSB, HBA1, HBA2, HBB, JUN, KLF6, MYC, NTRK1, RASD1, RGS1, RGS2, SGK1, SPRY1, ZFP36

Column: pky005.nxml--Symbol_1
Genes (29): ADCY1, AGR2, ASPM, CCN1, CCNB2, CDC20, CDCA5, DUSP1, EGR1, FGFR3, FOS, FOSB, HBA1, HBA2, HBB, NEK2, NUSAP1, PCLAF, PDZK1, PRC1, PTTG1, RGS1, STC2, SUSD3, TFF1, TOP2A, UBE2C, UHRF1, ZFP36
